Paper: PMC10315690
Gene lists read by software from the paper's tables and supplementary files (Rummagene). Names were converted to human gene symbols, whatever the organism studied; row order is not kept.

Column: Supplementary_Material-Supplementary_materials-s1.docx-0-Gene_symbol
Genes (145): FES ALOX15B CLEC2D WFDC3 SLC5A1 CENPE BDKRB1 SERPING1 CXCL3 CCL20 CYP2E1 C6 SFRP2 PLCD4 TNFRSF25 NYAP1 EEF1A2 GCNT4 EXOC3L1 ADH7 LIME1 ACTBL2 WNT10A PTTG1 ASPM MYOT GBP1 HSD11B2 ADAMTSL5 EFS FOXN4 LGALS7B IQGAP3 IL22RA1 SPTBN4 KLK7 CFAP210 GPS2 PCDHB15 SLC1A1 FAM229A CYP26B1 FAM13C KIFC1 MMP28 IQCJ-SCHIP1 IGFBP6 GHR TRIM7 UCN2 GDPD3 NAPSA FLACC1 HLA-DQA1 CKAP2L ECM1 TNNI2 HSPB1 KIF26B CAVIN3 PLA2G4F PRSS3 ADAMTSL4 ABCC9 PTMS CSRNP3 SNCG ZNF853 PLK1 AIFM3 AFAP1L2 GLYATL2 LYLDT1 KCNE4 HES6 UCHL1 CXCL5 CTU1 ANTKMT MAOB FAAP24 CES1 VMO1 TEKT3 NFATC4 ZNF648 ARHGAP45 HCN3 MEX3B MAP1B NCR3LG1 DLK2 NDUFA13 SUSD5 FGFR3 PHYHIP CFD PPP1R35 NMNAT2 KDR DMBT1 DBP WNT2B LTBP4 RHBDL1 KRT14 GNA14 VEPH1 RGS22 PCP2 SLC6A20 TMEM160 MEGF6 BRICD5 KLK8 GPNMB CTSV COL7A1 PDE11A CHI3L1 CYP26C1 KCP POU5F1 UNC5CL CAPNS2 PRICKLE4 ANKRD2 CDCA3 ANKRD9 CYP24A1 PLCH2 KRT13 SPINK5 CHRM3 ARG2 KLK6 RBBP8NL EGFL6 TM6SF1 LGALS7 OXGR1 ADIRF PLEKHH3 SLC5A8 GPT

Column: Supplementary_Material-Supplementary_materials-s1.docx-1-Gene_symbol
Genes (53): DSCAML1 ALOX15B TCHH TMEM176B CXCL6 SEMA6A BDNF FIBIN NCR3LG1 ECM1 RHBDL1 CXCL5 GPR37L1 PLA1A MAP2 CES1 MACROD2 MAOB SUSD5 CENPE DAAM2 USH1C RND2 FAM167A CCL20 CHI3L1 COL28A1 GRM7 RGS22 FBXO24 ARHGAP11B VEPH1 ALDOC SLC5A8 PLCD4 LMNB1 DMBT1 PTPRT IQGAP3 TENM2 UCN2 TMEM176A KLK7 CFAP210 CA9 KRT14 NXPH4 ASPM ANKFN1 CYP2A13 CLDN8 WNT10A LGALS7B
